Paper: PMC6518650
Gene lists read by software from the paper's tables and supplementary files (Rummagene). Names were converted to human gene symbols, whatever the organism studied; row order is not kept.

Column: 13046_2019_1178_MOESM1_ESM.docx-1-Gene_name
Caption: siRNA sequences for ZBTB33, ATF4, ETV4, and E2F6 were listed in the Additional file **1**  Figure S1. Prognostic value of EIF4A1, EIF4A2 and EIF4A3. Figure S2. A prognostic nomogram based on EIF4A2. Figure S3. EIF4A2 expression profile in CRC cell lines. Figure S4. EIF4A2 overexpression in the DLD1 and HCT116 cell lines with EIF4A2 stably knocked down. Figure S5. Effects of silvestrol on cell invasion, metastasis and apoptosis. Figure S6. ZNF143 mRNA level in tumor samples and normal tissues. Table S1. Sequences of siRNA. Table S2. Primers for qRT-PCR. Table S3. Univariate and multivariate analyses of prognostic factors for DFS of 245 CRC patients under curative surgery. Table S4. Univariate and multivariate analyses of prognostic factors for PFS of 52 metastatic CRC patients. Table S5. Comparison of demographic and clinical characteristics of 162 patients with colorectal cancer after PSM. Table S6. Univariate and multivariate analyses of prognostic factors for OS of 162 CRC patients after PSM. Table S7. Gene lists of Metastasis array. (DOCX 4314 kb)
Genes (86): ABCC2, ABCG2, ACTB, APC, B2M, BRMS1, CCL7, CD24, CD44, CD82, CDH1, CDH11, CDH6, CDKN2A, CHD4, CST7, CTBP1, CTSK, CTSL, CXCR2, CXCR4, DENR, EIF4A1, EIF4A2, EPHB2, ETV4, EWSR1, FAT1, FGFR4, FLT4, FN1, FXYD5, GAPDH, GNRH1, HGF, HPSE, HRAS, HTATIP2, IGF1, IL18, IL1B, ITGA7, KISS1, KISS1R, KRAS, MCAM, MDM2, MGAT5, MMP10, MMP11, MMP13, MMP2, MMP7, MMP9, MTA1, MTSS1, MYC, MYCL, NF2, NME1, NME2, NME4, NR4A3, PLAUR, PNN, POU5F1, PROM1, PTEN, RB1, RORB, RPL13A, RPSA, SET, SMAD2, SMAD4, SRC, SSTR2, SYK, TCF20, TGFB1, TIMP2, TIMP3, TIMP4, TNFSF10, TP53, ZNF143

Column: 13046_2019_1178_MOESM1_ESM.docx-6-METAP2
Genes (7): CDKN2A, CHD4, CTSK, FAT1, ITGB3, MGAT5, SMAD4

Column: 13046_2019_1178_MOESM1_ESM.docx-6-RPL13A
Genes (7): ACTB, ITGA7, MCAM, MTSS1, NME1, RORB, SYK

Column: 13046_2019_1178_MOESM1_ESM.docx-6-RB1
Genes (7): HPSE, HRAS, KISS1R, MDM2, PNN, TGFB1, TSHR

Column: 13046_2019_1178_MOESM1_ESM.docx-6-PTEN
Genes (7): CDH1, CTSL, CXCR2, EWSR1, FN1, MMP2, NME2

Column: 13046_2019_1178_MOESM1_ESM.docx-6-RPSA
Genes (7): APC, CTBP1, FLT4, IGF1, NME4, SET, VEGFA

Column: 13046_2019_1178_MOESM1_ESM.docx-6-DENR
Genes (6): CD82, GAPDH, KRAS, NR4A3, SSTR2, TIMP4

Column: 13046_2019_1178_MOESM1_ESM.docx-6-CD44
Genes (6): CCL7, CDH6, CTNNA1, EPHB2, HGF, MET

Column: 13046_2019_1178_MOESM1_ESM.docx-6-TNFSF10
Genes (6): CXCL12, FXYD5, MMP7, SMAD2, TCF20, TIMP3

Column: 13046_2019_1178_MOESM1_ESM.docx-6-GNRH1
Genes (6): CDH11, COL4A2, CST7, IL1B, MMP9, TRPM1

Column: 13046_2019_1178_MOESM1_ESM.docx-6-HTATIP2
Genes (6): B2M, BRMS1, FGFR4, KISS1, MMP10, TP53

Column: 13046_2019_1178_MOESM1_ESM.docx-6-HPRT1
Genes (6): ETV4, MMP11, MYC, MYCL, SRC, TIMP2

Column: 13046_2019_1178_MOESM1_ESM.docx-6-IL18
Genes (6): CXCR4, MMP13, MMP3, MTA1, NF2, PLAUR
